Paper: PMC11980172
Gene lists read by software from the paper's tables and supplementary files (Rummagene). Names were converted to human gene symbols, whatever the organism studied; row order is not kept.

Column: 12943_2025_2287_MOESM2_ESM.xlsx-Table_S6-Unnamed_2; 12943_2025_2287_MOESM2_ESM.xlsx-Table_S6-Unnamed_3; 12943_2025_2287_MOESM2_ESM.xlsx-Table_S6-Unnamed_14
Genes (28): CACNG6 CCDC190 CES1 CFAP141 CGREF1 CYP4F3 DDC DDX3Y DHRS9 DNAAF6 EPPIN FGFBP2 FKBP6 KLK8 KRT14 KRT4 KRT6A KRTDAP LRRC74B MIA OMG PGLYRP3 POU2AF1 SOHLH1 SOST TSPAN7 TTC29 TXLNB

Column: 12943_2025_2287_MOESM2_ESM.xlsx-Table_S7-Unnamed_2; 12943_2025_2287_MOESM2_ESM.xlsx-Table_S7-Unnamed_3; 12943_2025_2287_MOESM2_ESM.xlsx-Table_S7-Unnamed_14
Genes (18): AREG CDO1 CHMP1B DDX3Y GNL3 HSPA1A HSPA1B KDM5D KRT6A MASTL NR4A1 NR4A2 RPS4Y1 SATB1 TSPAN2 TUBB2A USP9Y ZNF331

Column: 12943_2025_2287_MOESM2_ESM.xlsx-Table_S8-Unnamed_2; 12943_2025_2287_MOESM2_ESM.xlsx-Table_S8-Unnamed_3; 12943_2025_2287_MOESM2_ESM.xlsx-Table_S8-Unnamed_14
Genes (19): AREG ARMCX3 CHMP1B CSRNP1 CXCL13 DUSP1 GADD45A GADD45G HSPA1A HSPA1B IFNG NR4A2 RPS4Y1 SOCS3 TMUB2 TRABD2A TSHZ2 USP9Y ZNF331

Column: 12943_2025_2287_MOESM2_ESM.xlsx-Table_S9-Unnamed_2; 12943_2025_2287_MOESM2_ESM.xlsx-Table_S9-Unnamed_3; 12943_2025_2287_MOESM2_ESM.xlsx-Table_S9-Unnamed_14
Genes (14): ANKRD37 DDX3Y DUSP8 EIF1AY KDM5D MT1X MT2A RPS4Y1 SLC39A10 SMAD7 SNAPC3 USP9Y UTY ZNF331

Column: 12943_2025_2287_MOESM2_ESM.xlsx-Table_S10-Unnamed_2
Genes (63): ADGRE5 ANGPTL2 ANXA1 APP C3 CD99 COL1A1 COL1A2 COL4A1 COL4A2 COL6A1 COL6A2 COL6A3 CSF1 CXCL12 FGF7 FN1 GAS6 HLA-DMA HLA-DMB HLA-DOA HLA-DPA1 HLA-DPB1 HLA-DQA1 HLA-DQA2 HLA-DQB1 HLA-DRA HLA-DRB1 HLA-DRB5 HLA-F ICAM1 ICAM2 IGF2 IL16 ITGB2 JAM2 JAM3 LAMA2 LAMA4 LAMB1 LAMB2 LAMC1 LGALS9 MDK MIF MPZL1 NAMPT PDGFC POSTN PTN PTPRC RETN SELPLG SEMA3C SPP1 TGFB1 TGFB3 THBS1 THBS2 THY1 TNFSF12 TNFSF13 TNFSF13B

Column: 12943_2025_2287_MOESM2_ESM.xlsx-Table_S10-Unnamed_3
Genes (39): ACKR3 C3AR1 CAP1 CD4 CD44 CD47 CD55 CD74 CD99 CSF1R CXCR4 FGFR1 FPR1 HAVCR2 ICAM1 ICAM2 IGF2R JAM2 JAM3 LILRB1 LILRB3 LRP1 MERTK MPZL1 MRC1 NUCLEOLIN PDGFRA PILRA PLXND1 PTPRC SDC1 SDC2 SDC3 SELL TNFRSF12A TNFRSF13B TNFRSF13C TNFRSF17 VCAM1

Column: 12943_2025_2287_MOESM2_ESM.xlsx-Table_S11-Unnamed_4
Genes (183): ACE ACTR10 ACTR1A ACTR1B AP1B1 AP1G1 AP1M1 AP1M2 AP1S1 AP1S2 AP1S3 AP2A1 AP2A2 AP2B1 AP2M1 AP2S1 ARF1 B2M BCAP31 CALR CANX CAPZA1 CAPZA2 CAPZA3 CAPZB CD207 CD209 CD36 CD74 CENPE CHUK CLEC4A CLEC4M CLTA CLTC CTSD CTSE CTSF CTSL CTSS CTSV CYBA CYBB DCTN1 DCTN2 DCTN3 DCTN4 DCTN5 DCTN6 DNM2 DYNC1H1 DYNC1I1 DYNC1I2 DYNC1LI1 DYNC1LI2 DYNLL1 DYNLL2 ERAP1 ERAP2 FCER1G FCGR1A FCGR2B HFE HLA-A HLA-B HLA-C HLA-DMA HLA-DMB HLA-DOA HLA-DOB HLA-DPA1 HLA-DPB1 HLA-DQA1 HLA-DQA2 HLA-DQB1 HLA-DQB2 HLA-DRA HLA-DRB1 HLA-DRB5 HLA-E HLA-F HLA-G IFI30 IKBKB IKBKG ITGAV ITGB5 KIF11 KIF15 KIF18A KIF22 KIF26A KIF2A KIF2B KIF2C KIF3A KIF3B KIF3C KIF4A KIF4B KIF5A KIFAP3 KLC1 KLC2 LAG3 LGMN LNPEP MARCHF1 MR1 NCF1 NCF2 NCF4 OSBPL1A PDIA3 PSMA1 PSMA2 PSMA3 PSMA4 PSMA5 PSMA6 PSMA7 PSMA8 PSMB1 PSMB10 PSMB11 PSMB2 PSMB3 PSMB4 PSMB5 PSMB6 PSMB7 PSMB8 PSMB9 PSMC1 PSMC2 PSMC3 PSMC4 PSMC5 PSMC6 PSMD1 PSMD10 PSMD11 PSMD12 PSMD13 PSMD14 PSMD2 PSMD3 PSMD4 PSMD5 PSMD6 PSMD7 PSMD8 PSMD9 PSME1 PSME2 PSME3 PSME4 PSMF1 PYCARD RAB7A RACGAP1 RILP SAR1B SEC13 SEC22B SEC23A SEC24A SEC24B SEC24C SEC24D SEC31A SH3GL2 SLC11A1 SNAP23 SPTBN2 TAP1 TAP2 TAPBP TAPBPL TRAF6 TREM2 VAMP3 VAMP8

Column: 12943_2025_2287_MOESM2_ESM.xlsx-Table_S12-Unnamed_2; 12943_2025_2287_MOESM2_ESM.xlsx-Table_S12-Unnamed_3; 12943_2025_2287_MOESM2_ESM.xlsx-Table_S12-Unnamed_14
Genes (33): BCL2L11 CLCN6 CTSK CXCL10 CXCL3 CXCL8 DDX3Y EIF1AY FABP4 G0S2 HP IDO1 IL1R2 KRT6A MEAK7 MMP7 NAF1 NSF PRPF38A PTGER2 RAB35 RPS4Y1 RRAD RYBP S100A12 SLAMF7 SYTL1 TOM1L2 USB1 USP9Y UTY VCPIP1 ZC3H12A

Column: 12943_2025_2287_MOESM2_ESM.xlsx-Table_S13-Unnamed_2
Genes (22): ACKR4 C1QTNF1 COMP CRABP1 CXCL13 DDX3Y EGFL6 FMO2 GPM6B GPX2 HACD4 IGF2 KRT14 MFAP5 MMP1 NRK PDPN RPS4Y1 TDO2 TENM3 TNFAIP6 VEGFC

Column: 12943_2025_2287_MOESM2_ESM.xlsx-Table_S13-Unnamed_3; 12943_2025_2287_MOESM2_ESM.xlsx-Table_S13-Unnamed_14
Genes (23): ACKR4 C1QTNF1 COMP CRABP1 CXCL13 DDX3Y EGFL6 FMO2 GPM6B GPX2 HACD4 IGF2 KRT14 MFAP5 MMP1 NRK PDPN RFLNA RPS4Y1 TDO2 TENM3 TNFAIP6 VEGFC

Column: 12943_2025_2287_MOESM2_ESM.xlsx-Table_S14-Unnamed_2
Genes (275): ADCYAP1 ADM AGRN AGT ANGPT1 ANGPT2 ANXA1 APLP2 APOE APP AREG BDNF BMP2 BMP4 BMP5 BMP7 BMP8A BTC BTLA C3 C5 CADM1 CADM3 CCL11 CCL13 CCL14 CCL17 CCL18 CCL19 CCL2 CCL21 CCL22 CCL23 CCL26 CCL28 CCL3L1 CCL4 CCL5 CCL8 CD160 CDH1 CDH2 CDH3 CDH5 CDH6 CEACAM1 CEACAM5 CLSTN1 CLSTN2 CLSTN3 CNTN1 COL10A1 COL11A1 COL12A1 COL13A1 COL14A1 COL15A1 COL16A1 COL17A1 COL18A1 COL19A1 COL1A1 COL1A2 COL20A1 COL21A1 COL24A1 COL27A1 COL3A1 COL4A1 COL4A2 COL4A3 COL4A4 COL4A5 COL4A6 COL5A1 COL5A2 COL5A3 COL6A1 COL6A2 COL6A3 COL6A5 COL6A6 COL7A1 COL8A1 COL8A2 COL9A2 CSF1 CXCL10 CXCL11 CXCL12 CXCL13 CXCL14 CXCL16 CXCL2 CXCL8 CXCL9 DKK1 DLL1 DLL4 DSC1 DSC2 DSG1 DSG2 EDN1 EDN2 EFNA1 EFNA3 EFNA4 EFNA5 EFNB1 EFNB2 EFNB3 EGF ENTPD1 EPGN F11R FASLG FGF1 FGF17 FGF2 FGF7 FGF9 FLRT2 FLRT3 FN1 GAS6 GDF11 GDF7 GHRL GJA1 GJA5 GJC1 HBEGF HLA-E HLA-F HLA-G ICAM1 ICAM2 ICAM3 IFNG IFNK IGF1 IGFBP3 IGFL1 IGFL2 IGFL3 IL10 IL11 IL15 IL18 IL1B IL1RAP IL1RN IL2 IL21 IL33 IL34 IL36G IL36RN IL6 IL7 INHA INS JAG1 JAG2 JAM2 JAM3 L1CAM LAMA3 LAMC1 LGALS3 LPAR1 LPAR2 LPAR3 LRFN4 LTA LTB MDK NECTIN1 NECTIN2 NECTIN3 NGF NLGN1 NLGN2 NLGN4X NRG1 NRXN1 NRXN2 NRXN3 NTN4 NTS OSM PDGFA PDGFB PDGFC PDGFD PENK PGF PLA2G2A PLAU PLAUR PODXL PODXL2 PTHLH PTN PVR RAET1E RARRES2 RELN RSPO3 SCT SDC1 SDC2 SELPLG SEMA3A SEMA3C SEMA3F SEMA4A SEMA4C SEMA4D SEMA5A SEMA6A SEMA6D SEMA7A SLIT2 SLITRK4 SLITRK6 SOSTDC1 SPP1 TAFA5 TENM1 TENM2 TENM3 TENM4 TF TGFA TGFB1 TGFB2 TGFB3 THBS1 THBS2 THY1 TNC TNF TNFSF10 TNFSF11 TNFSF12 TNFSF13 TNFSF13B TNFSF14 TNFSF15 TNFSF18 TNFSF9 ULBP1 ULBP2 ULBP3 VCAM1 VEGFA VEGFB VEGFC VEGFD VWF WNT10A WNT11 WNT16 WNT2 WNT2B WNT3 WNT3A WNT4 WNT5A WNT5B WNT7A WNT7B WNT9A

Column: 12943_2025_2287_MOESM2_ESM.xlsx-Table_S14-Unnamed_3
Genes (209): ACKR1 ACKR2 ACKR3 ADGRA2 ADGRE2 ADGRE5 ADGRG1 ADGRG6 ADGRL1 ADGRL2 ADGRL3 ADORA1 ADORA2A ADORA2B ADORA3 AGTR1 AXL BMPR1A C3AR1 C5AR1 C5AR2 CADM1 CADM3 CADM4 CCR1 CCR10 CCR2 CCR4 CCR5 CCR7 CCR8 CCRL2 CD1D CD209 CD226 CD36 CD72 CD74 CD8A CD96 CDH2 CDH3 CDH5 CDH6 CEACAM1 CMKLR1 CMKLR2 CNR1 CNR2 CSF1R CXCR3 CXCR4 CXCR5 CXCR6 CYSLTR1 CYSLTR2 DAG1 DPP4 DRD4 DSC1 DSC2 DSC3 DSG2 EDNRA EDNRB EGFR EPB41L1 EPHA1 EPHA2 EPHA3 EPHA4 EPHA7 EPHB1 EPHB2 EPHB3 EPHB4 EPHB6 ERBB2 ERBB3 ESR1 FAS FGFR1 FGFR2 FGFR3 FGFR4 FLT4 FPR1 FPR2 FPR3 FRZB GHRHR GJA1 GJA5 GJC1 GPR75 GRIA1 HRH1 HRH2 IGF1R IGFLR1 INSR ITGAL JAM3 KDR KLRC1 KLRG1 KLRK1 L1CAM LGR4 LGR6 LIFR LILRB2 LRP5 LRP6 LRP8 LTB4R LTB4R2 LTBR MERTK NECTIN3 NECTIN4 NGFR NOTCH1 NOTCH2 NOTCH3 NOTCH4 NR1H2 NR1H3 NRP1 NRP2 NRXN1 NRXN2 NRXN3 NTRK2 OLR1 OPRK1 OSMR OXER1 PDGFRA PDGFRB PGR PIGR PLAUR PLXNA4 PLXNB1 PLXNB2 PLXNB3 PLXNC1 PLXND1 PPARA PPARD PPARG PTGDR PTGER1 PTGER2 PTGER3 PTGER4 PTH1R PTPRC PTPRD PTPRF PTPRS PTPRZ1 PVR RAMP3 ROBO1 ROBO2 ROR1 ROR2 RORA RORB RORC S1PR2 SCTR SELL SELP SFRP1 SFRP2 SFRP4 SORL1 SORT1 SPN TBXA2R TEK TFRC TGFBR3 TIGIT TMEM219 TNFRSF10A TNFRSF10B TNFRSF10D TNFRSF11A TNFRSF12A TNFRSF13B TNFRSF13C TNFRSF14 TNFRSF17 TNFRSF18 TNFRSF1A TNFRSF1B TNFRSF21 TNFRSF25 TNFRSF6B TNFRSF9 UNC5B VDR VIPR1 VLDLR WIF1
